Source: Rummagene, which extracts columns of genes from supplementary tables. Genes are given as human symbols even where the study used another organism, and not in the table's order.

Genes (24): SLC30A1, SLC30A10, SLC30A2, SLC30A3, SLC30A4, SLC30A5, SLC30A6, SLC30A7, SLC30A8, SLC30A9, SLC39A1, SLC39A10, SLC39A11, SLC39A12, SLC39A13, SLC39A14, SLC39A2, SLC39A3, SLC39A4, SLC39A5, SLC39A6, SLC39A7, SLC39A8, SLC39A9
Column: fmed-08-746532.nxml--Unnamed_0
Caption: cell lines (60) to further our understanding in cell lines representing patient subtypes (59) (**Table 3**)  Differential gene expression analysis for ZnTs and ZIPs between the basal-like (including MDA-MB-231) and other breast cancer cell lines (Her2, Luminal A and Luminal B)SLC39A6SLC39A9SLC39A11SLC30A9SLC39A4SLC39A8SLC39A10SLC39A14SLC30A3SLC30A6SLC30A5SLC30A10SLC39A12SLC39A2SLC30A4SLC39A7SLC39A1SLC39A13SLC30A8SLC30A2SLC39A5SLC30A7SLC39A3SLC30A1

Paper: PMC8811157
